Source: Rummagene, which extracts columns of genes from supplementary tables. Genes are given as human symbols even where the study used another organism, and not in the table's order.

Genes (134): SLC7A5 MGAM PDE5A KLHL32 RAP2C ANKRD22 ZKSCAN8 PRSS21 ST6GALNAC5 RBP7 CTSK OR5P3 IGLL1 VWA2 KDM8 PHKA1 PRDX1 RTL8C PFKFB4 GLMP CEBPD ST3GAL6 FAM209B MAN1B1 TUBA3D NPEPL1 PLAU SLC5A5 MPIG6B TRAPPC3L RSPH4A CPNE8 ZKSCAN3 TNIP3 TKTL1 ZP4 ENPP5 RTL9 MON1A UNC5A GSTO1 AKNA ZSCAN16 TRAF4 SLC6A14 TSPAN7 ZDHHC15 LMBR1L KCNT1 ZNF705A ZNF691 CLEC4A TSC22D4 MARCKS GOLGB1 POU2F2 KRT23 MAPK8IP2 GPRC5C SLC25A4 OR1E1 GABRR1 HCAR1 SGSM2 ABCA1 ALOX12 LRP1 HLA-DOA PRRG1 ARHGAP42 EPOP CALHM4 PLEKHG7 NSMF LTK NLGN3 SAR1B ARRDC2 ANKRD34C MUC16 NTSR2 RPS6KA6 SYPL2 FAM180B FOXRED1 ALPK3 MAGEB16 WDR90 DYNLT5 MPP4 NIPSNAP3A LENG9 SUV39H1 NUP62CL SYT5 PRDX2 KYAT1 OLAH CYTIP MAGEF1 CPLANE2 SLC6A13 FRG2B NIPSNAP3B ATP2A1 DCX OLFM2 SHKBP1 IL2RB TMEM267 TUBA3E APOD SMIM9 RAB40A NR2E3 DECR1 LRRC46 NCMAP GREM1 SLC25A28 PLCD1 MS4A3 CHMP4A HOXA2 INSM1 SPATC1L CCDC125 FLVCR1 STC2 PREX2 WDR49 MBL2 AKR1B10 AKAP14
Column: RMB2-21-e12464-s010.xlsx-GV-dGV_up_p-value_log2FC_2-GeneName
Caption: were grouped into upregulated and downregulated genes in each comparison (Figure 3B–D, and Table **S5**)  Table S5  Click here for additional data file

Genes (8): PLCXD3 CXorf49 CXorf49B JADE2 IGDCC4 SLC24A4 SLC51B F7
Column: RMB2-21-e12464-s010.xlsx-GV-dGV_down_p-value_log2FC_-2-GeneName
Caption: were grouped into upregulated and downregulated genes in each comparison (Figure 3B–D, and Table **S5**)  Table S5  Click here for additional data file

Genes (419): KCNJ4 ZSWIM5 TMEM150A ABT1 ERAL1 DHRS1 HSPB9 PIGH SAXO1 METTL17 UBE2S EIF3I SH3TC2 MUC17 LPAR1 MRAP2 TMEM138 LPCAT4 SLC1A2 FRRS1L PLD3 IFNGR1 SLC38A12 ARMC3 COG7 ATP1B3 KCNH5 ACSL5 DDOST TPI1 ARHGAP4 OR1N1 AGO4 KCNN3 ALOXE3 SERTAD3 ACOT4 TUBAL3 C19orf73 EPHB2 PDCD2L CRLF1 PREX2 MFSD8 TUBA1B NPHP3 FASTKD2 VPS72 HACE1 OPA3 TBC1D24 PRELID1 KREMEN1 C19orf67 POLD2 ACAD11 TRABD EMP2 AURKB DEF8 FANCL ASB3 SLC44A3 MYH4 ESD LONP2 ACOT12 KCND2 FARS2 CDK10 OR14C36 MTX2 CYC1 ADPRM BSPRY PDE5A ACOX3 PNKP DHRS11 TMEM134 GPR108 SERINC2 OVCH2 ARHGAP30 C1S CHODL SDHD JOSD2 ANKDD1A PRRT1 SHISA2 COA7 NPRL2 KCNB1 GFRA2 TUFM FGFR2 SLC35F3 FSCN3 CPNE9 C1orf210 MLST8 ZNF460 SLC9A3 TEX264 PTF1A POLR2B NENF MCM6 KLHDC9 TRAF2 CDKN2D MSTO1 HPCA EPM2A ICAM3 UEVLD GPR78 STK11IP DERL3 DYNC2I2 KRTAP10-6 FHIP1B ST7 TENT5A CRHR2 MARCKSL1 EBLN1 APEX2 TMEM38A SV2C SRD5A2 CDKN1A BMP15 CREB3L1 SNRNP40 SLN ANXA13 NUP54 TNFRSF12A GPRC5A EHHADH NAGK STX10 KCNK10 P2RX1 NRN1 MOS OCLN ACSF3 JSRP1 ERV3-1 TSEN15 KBTBD4 YIF1B DAND5 ALG3 CDC45 FAM153A PEF1 HEG1 RBM4 MYLK4 IDH3G SLC6A17 TMEM67 XAB2 OR52E6 AP4B1 NAPEPLD TIMMDC1 ID3 ABHD14A-ACY1 NT5C1B-RDH14 MAP1LC3C ZDHHC12 CCDC177 PLEKHH1 POLR1C ZSCAN9 ASF1B GRK7 OR3A1 PAPSS1 RNF31 GLS2 RGCC TSPAN3 MOSPD3 SELENOT SCFD2 DUS2 EGFL7 ARL6 SGPP2 UGT3A2 TYRO3 VEGFC LRRC69 ERI3 INTS4 PIGU PKHD1 SLC25A20 PJVK SLC2A5 ZNF582 TG KCNH1 TMEM171 KCNG2 TUBA3E SLC25A1 LYZ SH3BP1 ABCB8 SBK3 VXN BMP6 SLC38A8 TMEM54 TTLL11 ASGR2 C12orf56 CD63 GLIS2 SLC46A2 ARPC1A SF3B4 ARSJ GSTP1 LRRC4C SAC3D1 ZP4 COL22A1 LRAT MFAP2 ENPP4 KCNK13 ZFX HMOX1 TUBA4A DGAT2 CCDC157 CDC20B GCNT2 HYAL2 MPPED1 HCRTR1 LANCL1 SPATA1 CDK9 RAB36 ZNF670 SLC25A39 CLN3 SLC26A4 HSD17B7 PIGT CERS5 SBF1 KLRD1 RNF126 PLPP2 CFAP20 CPA2 GPS1 RECQL5 CCR3 ANKRD30A POSTN P4HA2 IL15RA NCS1 PDIK1L RBM14-RBM4 MPI EIF4A3 TUBA3D TMEM61 RPUSD3 CASTOR1 PLB1 PMF1-BGLAP ATP6V1A MELK RTN1 HERPUD1 SOHLH1 ISYNA1 VPS50 PPP4C PIAS1 TMCC3 SCAMP3 PGBD4 PARP14 MATR3 LYSMD4 CTSF PTBP3 LY6E SCRN2 ARF5 LIPM RPP25L TOR3A MCOLN1 CDH20 KIRREL3 SLC10A3 TARS2 OR8G5 ALG10 SPTLC3 FASTK CRYBG2 ALG10B ZNF576 CDH26 LINGO1 GUK1 NUP210L USP18 NOL11 DUSP12 RARA ZNF32 CFAP73 DHRS7B SNF8 FGD5 NUP35 KCNK12 CERS3 TMUB2 PRSS27 ZP3 DEGS2 TUBA1A GALT MARVELD1 PCSK7 MTHFS PMF1 GLB1L2 MAST2 PRMT1 TYRP1 NEU1 GFI1 NPAS1 ZNF18 TYW1B ZNF774 LRRC19 FLYWCH2 BCKDHA SRM SMPD2 SLC26A7 ARHGAP42 PDXP ASB5 TEF MRTFA HACD3 FAM114A1 STEAP4 CFAP300 DUSP6 KLHDC3 BPHL TTC8 CLDN6 NUDT4B PARD6A YTHDF2 MRPL4 GPNMB RSPH14 RBM4B MYLK2 HLA-DOA DHX35 NAXE CARD19 UQCC4 SETMAR USP19 IL17RB PRDX4 ATP5F1B MYG1 TEFM DDX49 ID1 ADAMTS14 OR8G1 OSTF1 WDR38 ZNF721 OR6M1 ZNF773 CENPV CFAP61 SLC25A15 ADISSP REEP1 TRPT1 RABGGTA METTL22 UCP2 AKTIP ACY1 ZDHHC1 MTMR8 DCTD MLF2
Column: RMB2-21-e12464-s010.xlsx-MII-dMII_down_p-palue_log2FC_-2-GeneName
Caption: were grouped into upregulated and downregulated genes in each comparison (Figure 3B–D, and Table **S5**)  Table S5  Click here for additional data file

Genes (1053): CEBPB GRAMD2A PDRG1 SMPD1 DVL1 RPL39L RASGRP2 FASTKD4 NFKB1 GATAD1 ETV3L PRDM9 ZMAT5 D2HGDH TRMT2A UBE2J2 ZER1 GPRC5C ZNF287 CHMP4B UBALD2 KRT19 GGA3 SLC27A5 TAMALIN SPRY1 ERN2 ATG7 RNF40 MRPS18A CABP7 NDUFAF8 DPRX FBXL22 STARD10 TM7SF2 SNRPC ZNF669 NISCH ITK TCF25 PLPP7 C6orf163 SNX8 ERBB2 NMNAT3 PTPRC BLOC1S6 CISD3 TLE2 ZNF816-ZNF321P LGALS7 LIMD2 ERGIC1 LSM10 CCM2L SLC25A43 C8orf48 COL18A1 ALDOA ATG4D ZNF780A RHBDF1 TMEM177 SGK2 SCUBE3 RRP9 CAMK2N1 PKN3 TSPYL1 PFAS PDIA2 ZNF276 TMEM115 GPI OGFOD2 MRPL57 CIAO3 RPL36AL RAB3IL1 SBNO2 PITPNM1 TAF6L COMMD9 POMGNT1 CNPY1 TNFRSF11B NECAB3 TMEM25 COG1 TMEM17 HRAS AP1AR SCNM1 ADPRS FOXRED2 LMTK1 ANTKMT DGCR6 HDC HES1 MAP3K11 PPP1R12C RAB11FIP3 NOP2 SIX5 SNX17 ACYP2 NEK6 BBLN ATP5MC1 TAF13 TMEM39B RECQL4 DNAJB1 B3GALT1 PXMP4 STK16 UNC45A CFAP157 ZNF425 TOP3B SLC26A11 DPYSL2 DNAAF1 NPIPA5 KBTBD11 GNPNAT1 ATG9A PRKRIP1 ZDHHC23 RPL39 WFDC3 NAA60 TUBB4A SLC19A1 ARMC7 YBX2 TAFA1 REEP2 RABL6 OSBP2 EMP3 ZNF747 A1BG CDH4 RABEPK UBL4A TMEM229B MRPL41 COX17 FN3KRP C2orf78 ZCCHC12 FADS3 TIMM44 CRB3 MYO1F PFKFB3 CYP4B1 ENG POLR2I TREX2 CTNS PIDD1 ARID5A RFNG FLYWCH1 ZNF500 MYH9 NPIPB6 FNDC8 TRIM13 MIGA2 PIERCE1 GTF3C6 PATE4 SLC28A2 ST14 DCDC2B PEX11G CSRP1 NUAK2 GSTZ1 UBXN1 C12orf57 LRRC8E SWI5 TBL2 MEPCE FLT3LG CR1 SRF C4BPB FETUB FAM3B CD2BP2 C2CD2L NTMT1 ZNF233 SRRM5 PRDM7 VAMP2 MAEA SELENOS GAK KCNC4 HSPA1L FAM229B ADGRG1 SNRNP70 NT5C3B FAM186B BTG3 AKR7A2 TUT1 RMDN3 ODAD1 ZNHIT1 NR2E3 INO80B CFAP97D1 ZNF205 CDC42EP5 NICOL1 KCTD21 CYB561D1 SLC35E2B ZNF232 SCO1 PIGO PRKCZ CATSPER1 VAV2 ARL6IP4 PIGZ DYNLRB1 TMEM234 BYSL ENDOV YBEY DNAH6 CASKIN2 URGCP MAP7D1 GOLGB1 PTP4A3 DGKQ TRMT1 STAT2 ART5 NTN1 VAMP1 PCBD2 TYK2 GPR141 MMP23B SLCO4A1 STK17A TENT5B C3orf18 PSMB10 LZTR1 WDR86 DEXI FBRSL1 NXT1 GOLGA6A TSPAN17 ZNF133 SENP3 VAT1L TACO1 MRPL52 MALSU1 SIGIRR PELI3 CIMIP2A GOLGA6C RAB40B DAPK3 XKRX FAAP20 RASAL3 COL4A2 SDHAF1 SLC25A10 ACAD9 ZNF589 LYRM9 PSTPIP1 RANBP3 FBRS PPP2R3B TIMM10B OSCAR FAM181B HMGN2 NFIL3 ZBTB12 MCRIP1 MST1 CCDC136 DCDC2C LENG1 ALDH2 C14orf93 TECPR1 FAM53B STKLD1 SPATA16 ZNF408 BAD KCNV2 WRAP53 ATAD3A GRWD1 INAFM2 MPPE1 ZNF480 CNBD2 TNNC1 CA10 EIF1AD GGA1 NT5M EIF3C MAFF B3GALT6 PTH2 SURF2 SLC45A4 LSAMP TMA7 CHD3 SERTAD1 EMC9 EPPK1 ZNF416 TNIP2 ADCK2 NFE2L1 NR2F6 ASB9 LGALS7B PLCG1 ITPRIP DAAM2 MAP1S EPS8L1 PLXNA3 PLEKHO1 GOLGA6B EMD ZNF844 SPTBN5 C8orf82 PIR ZNF282 ARRB2 ANXA11 PMPCA HEBP1 MRPL12 FRAT1 CYTH2 NLRP12 RNF139 IRF2BPL NIPAL1 PPM1F ADGRA2 PTGDR2 INTS11 C2orf81 TBC1D2 ENKD1 CRHR1 SGTA ALOX12 SPACA9 TBC1D19 SLC27A4 TNNT1 ZAR1 COASY SLC10A4 BAG6 C19orf12 NFKBIE SPSB3 GCNT3 H2AC1 RABIF PPIF JMJD7 HAGH ZRSR2 DUSP28 TM4SF5 CHML DNAJC30 CLPTM1 TRIM63 DISC1 KLRC4-KLRK1 MAN2A2 MRPL27 SLC6A3 ZNF34 CLDN11 MECOM MRPS11 MICALL1 GTF3C2 ROPN1L RSAD1 WDR88 CTRC ENHO JMJD7-PLA2G4B LRRC45 C19orf81 HCN2 SUPT5H CFB INTS1 MRPL36 TMEM86A DNASE2 DNAJB2 PMFBP1 LMX1B CDC37 RHPN1 CSTPP1 STARD5 NR1H3 DOK2 MEX3A IQANK1 FDXR DCAF11 MVK CLMP CC2D1B RUNDC3A MOCS1 MEN1 PICK1 NPIPB15 GPAT4 RBCK1 MRPS17 BCL6B PMM2 SPR HSPA2 GALK1 CSPG4 NEGR1 LPO SPC25 PRRT3 TMEM250 GALNT15 CBX8 PLEKHG5 SYCE1 RAD51D HYOU1 TPSG1 SIRT6 TEKT5 ZNF398 MST1R PKD1 PDE12 CHRNB1 MEGF11 AGFG2 ISCA2 AKT1S1 ARMC6 FAM89B STX4 DNAJC17 MYO15A ZNF514 SLITRK6 SGK1 VEPH1 SAP30L FAM234A DGCR6L OXLD1 AHDC1 SMG5 ATP2B2 CDKN3 ZNF623 SNAP29 HSF1 ZNF584 IER2 TRIM29 TREX1 QTGAL TRPV6 RANGAP1 LMNA PRMT7 EID2 CPSF1 CHD5 RLN2 TIMM10 CCDC42 RING1 EOLA1 PYGB NFASC DUS1L PDF ZNF557 TOMM7 ZNF593 FPGS MYBBP1A FNDC7 CACNB3 TSR3 TXN VAMP8 MEIG1 TXNRD2 PIN4 MTERF1 POLR2L WDR91 GTF3C5 ZFAND2B BOLA3 SAMD11 ABCB6 HDGFL2 URM1 MAST1 PATZ1 ADAM11 DNAAF3 DHX34 CGNL1 H2AZ2 ZSWIM8 ZSCAN22 SLC12A7 BOLA2B EIF3G DEDD2 GIPC1 RPN1 ZNF497 TUSC2 DYRK2 GDF6 C18orf21 MAN2B1 COX19 ZNF749 CPO FUS NATD1 GEMIN7 PPP1R9B XYLT1 DEPTOR FXR2 ZNF516 RNF121 ACMSD PTPDC1 TIMM8B RBP1 PQBP1 TIGD6 ZFPL1 TMC1 NDUFS6 ZBTB20 SFXN5 WDR24 NES ZNF554 CABIN1 DBN1 CD209 TTC9C RBMS2 SWSAP1 CYTH3 CCDC22 POLR3K STMP1 BOLA1 ZNF343 CIITA MED16 PEX5L LYSMD4 HINT2 PPFIA3 BAIAP3 RBIS MAPKAPK2 RCN3 APOM ZNF35 VMAC C11orf24 ZFPM1 EIF4EBP1 SULT2B1 NNMT TRIP6 TOMM40 ZBTB17 MAGED2 NELFE MKKS CASKIN1 PADI4 HDHD3 TMEM160 SSBP1 C1QTNF9B TSACC LMBR1L ATRIP OR9A4 TMEM125 PRR5 TTC9B TCF19 LHX4 ELMOD3 THAP3 DPH3 FAM174C RPUSD2 RNF187 TEPSIN SPIRE2 SLC39A3 SHD NODAL ZNF433 ACTN3 ZBTB48 GAREM2 CHTF18 WDR6 CPLX1 ASB6 VARS2 TRIM2 ZNF239 CKLF-CMTM1 GTPBP6 CCDC7 CC2D1A TOR1B DNALI1 DAD1 H2AC20 OR52K2 PIK3CD TNIP1 SART1 FNDC10 FBL FCGRT ZFTRAF1 ABCA3 IGSF22 PTGR3 ZNRD2 CLTCL1 CCDC51 USP50 CERS4 ASB14 TUBB6 PFDN6 MTCP1 CATSPER2 TMEM140 AP1B1 CELSR3 ZNF428 UQCC3 RETSAT ITM2C CMC4 SDR42E1 PVR SLC45A1 CYREN TPRN TMEM217 GRB2 ACTR1B MAPK8IP3 GALNT12 WFIKKN1 TYSND1 TRNAU1AP CNTN4 KDF1 CENPM EIF3CL ULK3 ATG2A CHAC1 HSPA12B NOSTRIN TSEN34 GFER CCBE1 MAT1A VPS4A DAPK2 TIGD4 ERMARD ITFG2 ATP6V1E2 FOXN4 KIFC2 PDLIM2 JAG2 SRRD FGF1 MYBL2 H2BC1 NLE1 SLC37A4 IFFO1 STARD6 LAMTOR4 AFF1 CDC42EP4 HSPA12A SMIM12 TUBB4B LDLRAP1 TBC1D10B RIN3 SERPINB12 PLEKHO2 PTGDR PNMA1 SPNS2 TMEM107 POU2F3 DBNL SCO2 XYLT2 SGF29 ST8SIA1 TRAF3IP3 CAPN1 BRF2 SP7 GGA2 NPIPB9 RGL1 EME2 PUF60 NPIPB8 PPP6R2 ZBTB8B MTG1 FMNL3 CCDC86 RASGRF1 MED31 ARHGAP40 ECI1 SHROOM2 PJA1 DOC2B KCNAB2 IKBKE LYSET PAGR1 ADARB2 GABARAPL1 RFX2 TFE3 SNAI3 BAP1 CD72 NT5C POMT2 NUBP2 H1-2 LOXHD1 RELT MAP6D1 NKD1 PSMG3 GOLGA6D KCNK16 ADSS1 HRC SPAAR E2F3 MIEN1 BMP1 TRPM5 P2RX5 KCNA7 ITPR2 CLIP2 SLC27A3 RSPH9 CSTB SMPD3 CATIP KMT5C NICN1 GPN2 CFAP74 ZNF254 BAG1 PPL EHD1 CNPY2 TRAPPC5 MKS1 THAP4 ZNF792 TRAPPC12 OST4 CHTF8 PPOX P2RX7 REC8 AAK1 LAMC3 NEURL1B GRIN3B EED AIFM3 COMMD3 APRT NMRK2 ADCY3 RRBP1 GYS1 CNDP2 EMC6 TSTD3P RRP12 GADL1 SLC25A53 MNX1 DOC2A THOP1 FADD TMCO4 ABHD1 PCNX3 CDIPT ZNF354C IER3 EPOR FHIP2B IRS1 NOL6 ADCY1 CHRDL1 ZNF786 WDR18 SH3PXD2A GBA2 ABCD1 TTLL12 MICAL1 ARFGAP1 KLRK1 DOCK6 PDZD9 HDDC3 PIK3R2 FCRLB ESS2 ZFTA TMEM185B CHRNA5 C3orf62 MRPL11 ZNF835 POLE4 CAMSAP3 GOLGA8A ATP6V0A1 FKBPL VPS33B AP2A2 POFUT2 ZNF296 KNCN UTP18 CTPS2 NCAPH2 MAPK12 APOA2 TBC1D10A ZNF45 TMC4 CCDC78 TRPM4 NCBP2AS2 FUCA2 C4orf17 ENTPD4 COL17A1 ALPK2 STPG4 C21orf58 CNIH4 SF1 CRAT MRPS12 FRS3 RALGDS GEMIN6 CKLF NMRAL1 MBD1 PRMT2IP VWA3B PRKAR1B UBE2L5 ZNF764 SDR42E2 PCDH1 UQCC5 OCEL1 SLC4A8 NELFB NECTIN1 LIN37 PDE6D BCL2L14 ZNF446 GNAT3 REX1BD MAN2C1 UBXN6 KCTD17 SLC5A6 TIMD4 BAG3 SETBP1 SPATA33 NAIF1 SAMM50 TBC1D25 TUBA4B DPH2 ASB1 CIMAP1D SPATA24 IPO13 NOB1 SEL1L2 RGS5 VEGFB RAB40C LRRN2 IBA57 GPR39 ATRAID ZNF213 ULK1 R3HCC1 SLC7A14 SKIC2 BAMBI MRPS18C EPOP BOLA2 GAB2 MIB2 PLEKHH2 CNP PROX2 C6orf47 PMEL ZGPAT ARF6 BAX TESK1 NANOS1 DHX37 DRC12 TARBP2 SRA1 MYH7B DLL3 XPO6 ZNF883 TIMM8A CANT1 FAM124A ZNF622 SEMA6C KLHL13 HDAC6 KCNQ2 HEXIM2 RXRB IQCF1 RRP36 TLCD1 TMCC2 ZNF335 DHDDS DNAH9 PTMS RCCD1 ZNF41 TUBGCP6 ALDH1L1 EXOSC4 CIROZ NOPCHAP1 C19orf25 SNX21 LEMD2 CACNB1 PIP4K2B CDA MYO15B LOXL2 AIF1L MRPL54 HAUS5 CHTOP DTYMK TSLIG3C
Column: RMB2-21-e12464-s005.xlsx-GV_MI_MII_GV-up-GeneName
Caption: upregulated transcripts in GV oocytes (p < 0.05, 4‐fold difference; Figure 5A and Table **S7**)  Table S7  Click here for additional data file

Genes (71): INTS14 GET3 NUP35 HENMT1 SDCBP RAB40A MOS OAT WFDC9 MYCT1 TSPAN7 OR2M7 CDC45 PAK6 ASB3 ASF1B RSPH4A CGAS KLHDC3 TCL1A MAGEB16 HTRA3 MPP4 SF3B4 DCX ARSJ OR3A1 RAP2C ZSCAN4 SYT5 NUP107 TMEM216 GLRB ZDHHC15 NLGN3 PGA5 OR2T4 SGCE NIPSNAP3A ZP4 EBLN1 DERA WDR49 TST CLEC4A CEPT1 VPS72 MFAP2 RBM4B VXN PRMT1 PON3 TMEM267 TUBA3E OCLN RNFT1 TMEM230 BMP15 PGBD4 TUBA3D PPP4C MARVELD2 TKTL1 OR7E24 PRDX3 TUBA1A SLCO1B1 LHFPL6 NUP62CL GOLGA8F ZP3
Column: RMB2-21-e12464-s009.xlsx-up_in_MII_log2FC_2-GeneName
Caption: upregulated in MII oocytes, while 182 genes were downregulated at the MII stage (Table **S3**)  Table S3  Click here for additional data file

Genes (192): PDIA4 DPY30 RNF185 KLF17 CDT1 FH BMP15 TSC2 HNF1B JADE1 RALY NEDD4 S100A3 BMPR1A PTEN ZBTB7C CLPP SCD APP DHX8 IFIT1B DGAT2 MKRN1 KHK WNT3 ZFHX3 PDCD6 SMARCB1 FGF1 CX3CL1 CCNI COPS5 RANBP10 IL17B SCML2 CSF3R UGCG GALR2 FBXL12 PBX1 PEX2 JMJD1C HJV TFAP4 ELAC2 RAP1A ACSL5 CCNT2 KHDRBS2 PPARGC1A FGFR3 CXXC4 RB1 XPO7 CCT5 PLAG1 HASPIN NEK4 ACVR2B CDKN2A CSF3 TSPYL2 ZBTB8A PSMA1 IL10 ACER3 CUL9 PPP3CB PNPT1 MAPT CGA BIRC5 BRIP1 FGFR4 ACTB TP53 NRN1 ZBTB5 UBE2E1 CAMKK2 IP6K2 FKBP5 NAGLU RPN2 MEIS2 SLC17A7 TGS1 SKP2 SNRPA1 PRL CXXC1 NTNG1 BMP6 EBF4 SMYD1 MYH1 NOBOX ZFYVE16 ETV7 MAGEA4 PSEN1 DNASE1L3 ATP9A PPM1D IP6K1 TRAF3IP2 NEB TFEB YY1 KLF5 OTULIN TGM2 TBX2 STEAP3 DDX24 PGAM1 CTDSPL2 E2F4 HMOX1 ZBTB49 GAP43 PIGQ MEOX2 USP2 CREB1 GUCA2B ADIPOQ FKBPL CHADL POLDIP3 EZH2 RARB EI24 FBXL17 STK11 SEPTIN9 CGGBP1 SLC2A5 ARG1 NAMPT WBP2 TBL1XR1 NFKBIA WDR13 IRF2BPL BMI1 FIGLA CNOT3 MAP4K4 USP4 MYSM1 KLF3 PCBP4 NSA2 FXYD1 EIF4E BRD4 OTUD6A TCF3 ING5 E2F2 CRTAP NAE1 YWHAQ SPRY2 ALKBH5 TMEM259 FFAR3 RNF126 ARIH2 RALA CERS2 MBD2 TMPRSS6 RPS15 IHH RBP1 PTPMT1 ING3 RYR1 CABLES1 SMARCA4 HNF4A SALL2 MRAS TWIST2 ARMC10 PTGER4 BMPR1B KCNA1 USP42 RNASEH2B
Column: RMB2-21-e12464-s001.xlsx-Sheet0-Upstream_Regulator
Caption: (Table S5). As the upstream regulators in the comparison between MII and dMII (Table **S6**)  Table S6  Click here for additional data file

Paper: PMC9084694
